Paper: PMC7158972
Source: Rummagene, which extracts columns of genes from supplementary tables. Genes are given as human symbols even where the study used another organism, and not in the table's order.

Column: 13568_2020_1006_MOESM1_ESM.xlsx-Sheet1-Table_S1_The_basic_physical_and_chemical_properties_of_each_soil_sample
Caption: The samples were collected in Huili County (26°49′44′ N and **1**)  Additional file 1: Table S1. The basic physical and chemical properties of each soil sample
Genes (7): MAB21L3, ACKR2, DIO3, RLN2, UBA7, CENPX, DIO2
